Gene lists read by software from the paper's tables and supplementary files (Rummagene). Names were converted to human gene symbols, whatever the organism studied; row order is not kept.

Genes (2337): AARS1, AASDHPPT, ABAT, ABCB10, ABCC1, ABCC4, ABCC8, ABCG1, ABCG4, ABHD13, ABHD15, ABHD16A, ABHD17C, ABHD2, ABHD6, ABI1, ABL1, ABR, ABTB2, ACAD11, ACADM, ACAP2, ACBD5, ACBD7, ACCS, ACER2, ACHE, ACLY, ACO1, ACOT11, ACSBG1, ACSL1, ACSL4, ACSL6, ACTN1, ACVR1, ACVR1B, ADAM10, ADAM17, ADAM19, ADAM9, ADAMTS1, ADAMTS15, ADAMTS2, ADAMTSL3, ADAT1, ADCY1, ADCY7, ADCY9, ADD2, ADGRA2, ADM, ADM2, ADNP2, ADORA2B, ADRA1D, ADRA2B, ADRB1, ADSS2, AFAP1, AFAP1L2, AFDN, AFF1, AFF3, AFF4, AFG2A, AGA, AGAP1, AGAP2, AGAP4, AGAP9, AGK, AGO2, AGO4, AHDC1, AHNAK, AHNAK2, AIRIM, AJUBA, AK7, AKAP1, AKAP10, AKAP11, AKAP12, AKAP17A, AKAP6, AKIRIN1, AKNA, AKT3, ALDH1A3, ALDH5A1, ALDH9A1, ALOX15, ALOX5, ALPL, ALS2CL, AMACR, AMBRA1, AMMECR1L, AMN1, AMOTL2, ANGEL1, ANGEL2, ANK2, ANKRA2, ANKRD11, ANKRD13C, ANKRD17, ANKRD27, ANKRD33B, ANKRD34A, ANKRD42, ANKRD6, ANKS1A, ANO6, ANO8, ANXA4, AOC3, AP1AR, AP1S3, APBA1, APLN, APOBEC3B, APOBEC3C, APOL6, APP, APPL1, AQP11, AREG, ARFGAP3, ARFGEF2, ARFGEF3, ARGLU1, ARHGAP21, ARHGAP23, ARHGAP27, ARHGAP29, ARHGAP31, ARHGAP35, ARHGAP44, ARHGEF11, ARHGEF17, ARHGEF18, ARHGEF26, ARHGEF3, ARHGEF40, ARID1A, ARID1B, ARID2, ARID3A, ARID4A, ARID4B, ARID5B, ARL13B, ARL5A, ARL6IP5, ARL6IP6, ARMC1, ARNT2, ARPC5, ARPIN, ARRDC4, ARSJ, ASAP1, ASAP2, ASNS, ASPH, ASXL2, ATCAY, ATF3, ATF6B, ATG2B, ATOH7, ATOSA, ATP11A, ATP13A3, ATP1B1, ATP1B2, ATP2A2, ATP2A3, ATP2B4, ATP6AP2, ATP6V0A2, ATP6V1A, ATP7A, ATP7B, ATP8B1, ATP8B2, ATP8B3, ATP9A, ATP9B, ATRN, ATRX, ATXN1L, AUH, AUTS2, AVL9, AXIN2, AXL, AZIN1, B3GALNT2, B3GAT1, B3GNT2, B3GNT5, B4GALNT1, B4GALT5, B4GALT6, BACH2, BAG3, BAG4, BAHCC1, BAHD1, BAIAP3, BAZ2A, BBS10, BBS2, BCAR3, BCAS2, BCL2L11, BCL2L13, BCL6, BCL9, BCOR, BEND3, BEND6, BEX2, BHLHA15, BHLHE40, BICC1, BICD1, BICD2, BICDL1, BICRAL, BIRC6, BLTP3A, BMAL1, BMF, BMP4, BMP6, BOC, BOD1L1, BPTF, BRCC3, BRD1, BRD3, BRPF1, BRPF3, BSDC1, BSN, BSPRY, BTAF1, BTBD3, BTNL9, BUB1, BUB1B, C12orf75, C14orf132, C17orf58, C1GALT1, C1RL, C1orf226, C2orf69, C2orf72, C3orf18, C3orf80, C4orf46, C5orf24, C6orf62, C9orf40, CAAP1, CACHD1, CACNA1H, CACNA2D2, CACNG7, CACNG8, CALCOCO1, CALML4, CAMK1D, CAMK2G, CAMKV, CAMLG, CAMSAP1, CAND2, CAP2, CAPN2, CAPRIN1, CAPZA1, CARMIL1, CARNS1, CARS1, CAST, CASTOR2, CASZ1, CAT, CBFB, CBL, CBS, CBX4, CBX7, CCDC112, CCDC142, CCDC15, CCDC186, CCDC80, CCDC88C, CCDC93, CCM2L, CCND2, CCNE2, CCNG1, CCNG2, CCNT2, CCNYL1, CCP110, CD164, CD24, CD2AP, CD82, CD8A, CDC14A, CDC14B, CDC42BPA, CDC42BPB, CDC42BPG, CDC42EP3, CDC73, CDCA7, CDH1, CDIN1, CDK13, CDK14, CDK17, CDK18, CDK2AP1, CDK5R1, CDK5R2, CDK8, CDKN1A, CDKN1B, CDKN2B, CDON, CDR2, CDYL, CEBPB, CECR2, CELF1, CELF2, CELF5, CELSR1, CELSR2, CELSR3, CEMIP2, CEP128, CEP170, CEP19, CEP192, CEP44, CEP85, CES3, CETN3, CFAP263, CFAP300, CGN, CHAC1, CHAMP1, CHD6, CHD7, CHM, CHML, CHMP1B, CHMP5, CHORDC1, CHRM4, CHRNA7, CHST1, CHST15, CHST2, CHSY1, CILK1, CIP2A, CIPC, CISH, CIT, CITED2, CLASP1, CLASP2, CLCN3, CLCN4, CLCN6, CLDN12, CLDN23, CLGN, CLIC4, CLINT1, CLIP1, CLIP4, CLMN, CLSTN3, CMTM8, CNBP, CNEP1R1, CNKSR3, CNNM4, CNOT12, CNTNAP1, CNTNAP3, COBL, COL11A1, COL17A1, COL1A1, COL1A2, COL3A1, COL4A1, COL4A2, COL4A3, COL4A5, COL5A1, COL5A2, COL5A3, COL9A3, CORO1C, CORO2A, CORO6, COX11, CPE, CPNE3, CPNE9, CPOX, CPSF6, CPT1A, CRACD, CREB3L1, CREB3L2, CREB3L4, CREBBP, CREBL2, CREBZF, CRIM1, CRK, CRKL, CRLF3, CRY1, CSAD, CSGALNACT2, CSNK1A1, CSNK1G1, CSTF2T, CTBP2, CTBS, CTCF, CTDSP2, CTHRC1, CTNNA1, CTNNA2, CTNNB1, CTNND1, CTR9, CTTNBP2NL, CUX2, CXADR, CXCR4, CYB5D1, CYB5R5, CYFIP1, CYP1A1, CYP26B1, CYP27C1, CYP51A1, CYS1, CYTH3, DAAM2, DACH2, DAGLA, DAPK1, DARS1, DBF4, DBNDD2, DCAF12, DCAF4L2, DCAF7, DCBLD1, DCHS1, DCK, DCLRE1B, DCLRE1C, DCP1A, DCPH1, DCTN1, DCTN4, DCUN1D5, DDAH1, DDIT4, DDR1, DDX21, DDX39B, DDX60, DDX60L, DEK, DENND5A, DENND5B, DENND6A, DENR, DEPDC1B, DEPDC5, DET1, DFFB, DGKD, DHFR, DHFR2, DHTKD1, DHX33, DIABLO, DIAPH3, DICER1, DIDO1, DIP2A, DIP2B, DIP2C, DIPK2A, DIXDC1, DKK1, DKK3, DLAT, DLG5, DLGAP1, DLL1, DLL4, DLX1, DLX2, DLX4, DMXL2, DNA2, DNAAF5, DNAAF9, DNAJA3, DNAJB11, DNAJB6, DNAJB9, DNAJC14, DNAJC6, DNHD1, DNMBP, DNMT1, DNMT3B, DOC2B, DOCK1, DOCK3, DOCK4, DOCK9, DOP1B, DPH1, DPM1, DPPA4, DPY19L1, DPYD, DPYSL2, DR1, DSE, DSG2, DSP, DUSP1, DUSP10, DUSP6, DUSP7, DUSP9, DYRK1A, DZANK1, E2F7, E2F8, EAF1, ECT2, EDC4, EDEM1, EDEM3, EDRF1, EEF2K, EEIG2, EFHD1, EFNA2, EFR3B, EGFR, EGLN1, EHD3, EHMT1, EID1, EID2, EIF3A, EIF3C, EIF3L, EIF4H, ELAPOR2, ELAVL3, ELF4, ELFN2, ELK3, ELL3, ELMO2, ELOVL4, ELOVL5, ELOVL7, EML1, EML2, EML6, EN2, ENO2, ENOSF1, ENPP5, ENTPD2, ENTPD7, ENTREP2, EP300, EPAS1, EPB41, EPB41L2, EPB41L5, EPG5, EPHA2, EPHB1, EPOR, EPS8, EPS8L2, ERAP1, ERBB3, ERCC4, ERCC5, ERFE, ERICH1, ERLIN2, ERN1, ESF1, ESPL1, ESYT2, ETFRF1, ETS2, ETV1, ETV3, ETV5, EVI5, EXOC8, EXPH5, F2R, F2RL1, F3, FAABTP, FAM117A, FAM117B, FAM120A, FAM131A, FAM131B, FAM135A, FAM161A, FAM167A, FAM168A, FAM168B, FAM171B, FAM174A, FAM199X, FAM217B, FAM220A, FAM43A, FAM53A, FAM86B2, FANCF, FARP2, FASN, FAT1, FBLN2, FBLN5, FBN1, FBXL14, FBXL17, FBXL18, FBXL2, FBXL20, FBXL5, FBXL8, FBXO11, FBXO21, FBXO27, FBXO30, FBXO34, FBXO5, FBXO8, FBXW11, FBXW7, FBXW8, FCHSD2, FECH, FERMT1, FGFR1, FGFR2, FGFR3, FHIP1A, FHL1, FHOD3, FKBP9, FLVCR1, FMN2, FMNL2, FMR1, FN1, FNBP1, FNBP1L, FNDC1, FNDC3A, FNIP2, FOXA1, FOXJ3, FOXK1, FOXN3, FOXO3, FOXO4, FOXRED2, FRAS1, FRAT1, FRMD6, FRY, FSCN1, FUBP1, FUBP3, FYCO1, FYN, FZD1, FZD7, FZD8, G3BP2, GAB2, GABARAPL1, GABBR2, GABRA5, GALNT11, GALNT16, GALNT2, GALNT6, GAN, GANAB, GARRE1, GAS1, GASK1B, GATA3, GATA6, GATAD1, GATM, GCC1, GCC2, GCH1, GCLC, GCLM, GCNT1, GDF15, GDF6, GEM, GEMIN5, GET4, GFI1, GFM1, GFPT1, GFPT2, GGACT, GHITM, GJA1, GJA3, GJB2, GK5, GKAP1, GLCCI1, GLDC, GLI2, GLRB, GLYR1, GMCL1, GMFB, GNA12, GNA13, GNAO1, GNAQ, GNB4, GNE, GNL3L, GOLGA2, GOLGA8A, GOLIM4, GOLM2, GOLPH3, GPAT3, GPATCH8, GPC2, GPC4, GPM6B, GPR157, GPR176, GPR19, GPR27, GPRC5B, GPRIN3, GPT2, GRAMD2A, GRAMD4, GRHL1, GRID2IP, GRIK4, GRIP1, GRIP2, GRPEL2, GRTP1, GSDME, GSE1, GSTCD, GTF2E1, GTF2H3, GTF2I, GTPBP2, GTSE1, GULP1, GZF1, H1-0, H2AC13, H2AC6, H2BC26, H3-3A, HACE1, HASPIN, HAUS6, HBP1, HCN4, HDAC4, HDAC9, HEATR5A, HECA, HECTD4, HEG1, HELLS, HELZ2, HERC1, HERC2, HERC3, HERPUD1, HESX1, HFE, HIC1, HIC2, HIF1A, HINT3, HIP1, HIPK1, HIPK2, HIPK3, HIVEP1, HIVEP2, HK2, HKDC1, HLA-DPA1, HLCS, HMGCR, HMGXB4, HMX3, HNRNPF, HNRNPH1, HNRNPH2, HNRNPK, HNRNPR, HOOK3, HOXA1, HOXA6, HOXA7, HOXB3, HOXB9, HOXC8, HOXD1, HOXD4, HOXD8, HP1BP3, HPCAL4, HPS4, HSPA12A, HSPA1L, HSPA2, HSPA4L, HSPG2, HTR6, HUNK, ICAM5, ICE1, ID4, IDS, IER5, IFIH1, IFNLR1, IFT140, IFT70A, IGDCC4, IGF1R, IGF2BP2, IGF2BP3, IGF2R, IGFBP3, IGFBP7, IGFBPL1, IGSF1, IGSF3, IGSF9B, IKBKG, IKZF4, IKZF5, IL1RAPL1, IL21R, IL22RA1, INAVA, INCENP, INPP4A, INSIG1, INSR, INTS2, INTU, IQANK1, IQGAP3, IQSEC2, IRAK2, IREB2, IRF2BPL, IRS1, IRS2, IRX5, ISM2, ISOC1, ITGA2, ITGA6, ITGAV, ITGB1, ITGB4, ITGB8, ITM2B, ITPR1, ITPR3, ITPRID2, ITPRIP, ITSN1, ITSN2, JAG1, JAG2, JAK3, JAKMIP1, JARID2, JCAD, JDP2, JMJD7-PLA2G4B, JMY, JPH1, JRK, KALRN, KANK1, KANK2, KANSL1, KASH5, KAT6B, KATNBL1, KATNIP, KAZN, KBTBD11, KBTBD6, KBTBD7, KCNC1, KCNH1, KCNH4, KCNH5, KCNK15, KCNK9, KCTD12, KCTD18, KCTD19, KCTD5, KDM1B, KDM2B, KDM3B, KDM4A, KDM4C, KDM5B, KDM5C, KDM6B, KHDRBS1, KIAA1549, KIAA1671, KIDINS220, KIF13A, KIF13B, KIF14, KIF16B, KIF18B, KIF1A, KIF1B, KIF21B, KIF24, KIF26A, KIF3A, KIF3C, KIF5A, KIF5B, KIRREL1, KIRREL2, KITLG, KLF10, KLF13, KLF3, KLF4, KLF5, KLF7, KLF9, KLHL20, KLHL21, KLHL23, KLHL24, KLHL29, KLHL36, KLLN, KLRG1, KLRG2, KMT2A, KMT2C, KMT2D, KMT2E, KRABD5, KREMEN1, L1CAM, L3MBTL3, LACTB, LACTB2, LAMB1, LAMC1, LAMP2, LAMP3, LARP1, LARS2, LATS1, LATS2, LBH, LBHD1, LBR, LCA5, LCMT2, LDB1, LDLR, LDLRAD3, LEF1, LEMD3, LGI4, LGR4, LHFPL6, LHX1, LHX6, LIFR, LIMA1, LIMS1, LIN52, LINGO1, LIPG, LLGL1, LMAN1, LMNB1, LMO7, LMTK1, LMTK2, LNX2, LOC102724159, LOC102724250, LOC400499, LONRF1, LONRF2, LOXL2, LOXL3, LPIN1, LPIN2, LPIN3, LRATD2, LRBA, LRCH4, LRIF1, LRIG1, LRP1, LRP11, LRP12, LRP4, LRP5, LRP8, LRRC10B, LRRC32, LRRC37A2, LRRC40, LRRC58, LRRC8B, LRRFIP1, LSM14B, LTBP1, LTBP2, LYN, LYPLA1, LYPLAL1, LYRM7, LYSMD2, LZTS1, M6PR, MAD2L1, MAFG, MAGEA1, MAGEA3, MAGEA4, MAGEB6, MAGEC2, MAGEE1, MAGEF1, MAGI1, MAGT1, MAMDC2, MAML1, MAML3, MAMLD1, MAN1C1, MAN2A2, MAN2B2, MAP2K1, MAP3K13, MAP4K3, MAP6D1, MAP7, MAP7D2, MAPK15, MAPK4, MAPK6, MARCHF3, MARCHF7, MARCHF8, MARCKS, MARF1, MARK1, MARS2, MARVELD3, MAST4, MAT1A, MAT2B, MATCAP2, MATN3, MATR3, MBNL2, MBOAT1, MBTPS1, MCAM, MCC, MCCC2, MCF2L, MCF2L2, MCIDAS, MCM10, MCM4, MCM9, MDC1, MDM2, MED12, MED12L, MED13L, MED14, MEF2C, MEGF11, MEIOC, MEIS2, MEMO1, MERTK, MEX3B, MEX3C, MEX3D, MFN2, MFNG, MFSD6, MGAT2, MGAT3, MGME1, MIB1, MICAL3, MICB, MICU2, MID1IP1, MIDEAS, MIGA1, MINDY1, MINDY2, MINPP1, MIS18A, MIS18BP1, MKRN1, MKRN2, MKX, MLLT11, MMD, MMP14, MN1, MNMIP1, MNT, MOAP1, MOB1B, MOCOS, MOCS3, MON1B, MPDZ, MPHOSPH9, MPLKIP, MPP7, MR1, MRTFB, MSH5, MSN, MST1R, MT-ND4L, MTCL1, MTDH, MTFR1, MTHFD2, MTMR1, MTMR11, MTMR12, MTMR3, MTMR4, MTPN, MTR, MTRR, MTSS1, MTURN, MTUS2, MUC3A, MXD1, MXRA7, MYBL1, MYC, MYCBPAP, MYCL, MYEF2, MYH10, MYH9, MYLIP, MYLK, MYO10, MYO15B, MYO18A, MYO1B, MYO1D, MYO1E, MYO5A, MYO5B, MYOD1, MYOF, MYOM1, MYORG, MYRF, MYRIP, MYT1, NAA16, NAB1, NABP1, NACC2, NAF1, NALF1, NAP1L2, NAP1L3, NARS1, NATD1, NBEA, NBPF10, NBPF15, NBPF26, NBPF3, NBPF9, NCAPD2, NCAPD3, NCAPG2, NCAPH, NCEH1, NCK1, NCK2, NCOA2, NCOA7, NCOR1, NCR3LG1, NDE1, NDRG1, NDRG4, NEK2, NEK7, NEK9, NEO1, NEURL1B, NEURL2, NF1, NFAT5, NFATC1, NFE2L2, NFIX, NFKB1, NFXL1, NGFR, NGRN, NHLRC2, NHSL1, NHSL2, NIBAN1, NID1, NINL, NIPA1, NIPSNAP1, NKD1, NKX2-1, NLGN4X, NLK, NNT, NOCT, NOD2, NOMO2, NOS1AP, NOS2, NOTCH1, NOTCH2, NOTCH3, NPC1, NPHP4, NPTN, NPTX1, NPTX2, NR2C2, NR2F1, NR2F2, NRARP, NRBP2, NSD2, NSMCE3, NTM, NTN1, NTN4, NTNG2, NUAK2, NUDCD2, NUDT10, NUDT4, NUF2, NUMB, NUP153, NUP54, NUP58, NUPR1, NUS1, NUSAP1, NUTM2A, NXNL2, NXT2, NYAP1, NYNRIN, OAS1, OAS3, OAT, OCLN, OGFOD2, OLFML2A, OPRL1, OSBPL10, OSBPL11, OSBPL5, OSMR, OSTC, OTOL1, OTUD1, OTULINL, PABPC5, PACSIN1, PACSIN2, PAFAH2, PALD1, PALLD, PAN2, PANX2, PAPSS1, PAPSS2, PAQR3, PAQR8, PARD6B, PARG, PARM1, PARP1, PARP4, PASK, PATL2, PAWR, PAX5, PAX9, PAXIP1, PBX3, PCDH1, PCDHGA9, PCDHGB5, PCDHGB6, PCDHGC3, PCF11, PCGF6, PCK2, PCMTD2, PCNP, PCNX2, PCSK6, PCTP, PCYOX1, PDCD4, PDCD6IP, PDE12, PDE4C, PDE5A, PDGFC, PDGFRB, PDHX, PDIA6, PDLIM3, PDP1, PDP2, PDPK1, PDXDC1, PDXP, PDZD7, PDZD8, PEAK1, PELI1, PELI2, PER2, PER3, PERP, PEX13, PFAS, PFKFB3, PFKFB4, PFKM, PFKP, PFN2, PGF, PGK1, PGM2L1, PHACTR2, PHC3, PHF12, PHF13, PHF2, PHF21B, PHF24, PHF8, PHLDB2, PHLPP2, PIAS3, PIGA, PIGO, PIK3AP1, PIK3C2A, PIK3C2B, PIK3CB, PIK3CD, PIK3IP1, PILRB, PITX2, PJA1, PJA2, PKD2, PKN2, PKP2, PLCG1, PLCG2, PLCH1, PLCXD1, PLEKHA1, PLEKHA3, PLEKHA5, PLEKHA7, PLEKHB2, PLEKHF2, PLEKHG1, PLEKHG4, PLEKHH1, PLEKHH2, PLEKHM3, PLIN1, PLPP3, PLTP, PLXNA1, PLXNB3, PLXND1, PM20D2, PMAIP1, PMM2, PMS2, PNMA1, PNMA2, PNMA8A, PNPLA3, PNPLA5, PNRC1, PNRC2, PODXL, POGLUT3, POLG, POLR3E, POM121L2, POMK, POU3F1, PPARA, PPARG, PPARGC1B, PPFIA1, PPFIA4, PPL, PPM1B, PPM1E, PPM1J, PPM1L, PPP1CB, PPP1R12A, PPP1R15B, PPP1R16B, PPP1R1B, PPP1R2, PPP1R26, PPP1R3B, PPP2CB, PPP2R2C, PPP3CA, PRAG1, PRDM10, PRDM16, PRDM2, PRDX3, PREX1, PRICKLE1, PRKAA1, PRKAR2A, PRKAR2B, PRKCE, PRKCH, PRKDC, PRMT6, PRNP, PROB1, PRPF39, PRR14L, PRR5-ARHGAP8, PRSS12, PSAT1, PSMA6, PSPH, PSTPIP2, PTCH1, PTGER4, PTGES, PTGES3, PTGFRN, PTGIS, PTK2, PTK2B, PTPDC1, PTPN1, PTPN11, PTPN12, PTPN13, PTPN21, PTPN3, PTPN5, PTPRE, PTPRF, PTPRG, PTPRM, PTPRS, PTPRU, PUM1, PURA, PWWP2A, PXK, PXYLP1, PYURF, QKI, QNG1, QPCT, QPRT, R3HDM1, RAB11FIP1, RAB11FIP2, RAB23, RAB28, RAB29, RAB33B, RAB37, RAB3B, RAB3GAP2, RAB43, RAB6A, RAB6B, RAB7A, RAD21, RAD23B, RAD51AP1, RAD52, RAD9B, RAI1, RALBP1, RALGAPA2, RAP1GAP2, RAP2C, RAPGEF1, RAPGEF2, RASA1, RASA3, RASAL2, RASD2, RASGEF1A, RASSF2, RASSF3, RASSF5, RAVER1, RB1, RBL2, RBM12, RBM12B, RBM24, RBM26, RCAN1, RCAN3, RCBTB1, RCCD1, RCOR1, RCOR2, RDH11, RELL1, RERE, RERG, REST, RET, RETSAT, REV3L, RFFL, RFPL2, RFTN1, RFX3, RFX5, RFXAP, RGL1, RGMB, RGS5, RHOBTB3, RHOQ, RHOU, RHPN2, RIC1, RIMS3, RIPK4, RNASEH1, RNF11, RNF111, RNF138, RNF144A, RNF168, RNF19A, RNF213, RNF31, RNF4, RNF44, RNF6, RO60, ROBO1, ROCK1, ROR2, RORB, RPAP1, RPRD1B, RPRD2, RPS6KA2, RPS6KA3, RPS6KA5, RREB1, RRN3, RRP1B, RSPRY1, RSRP1, RTEL1, RTL1, RTL6, RTN4, RUBCN, RUFY2, RUFY4, RUNDC1, RUSC2, RYBP, RYK, S1PR1, S1PR3, SACK1D, SACK1G, SALL1, SALL2, SAMD4A, SAMD8, SARAF, SARS2, SART3, SASH1, SATB2, SBNO1, SCAF8, SCARF1, SCART1, SCD, SCD5, SCIN, SCLT1, SCML1, SCN4B, SCOC, SCRN3, SCUBE1, SDCBP, SDE2, SDK1, SDK2, SEC22B, SEC22C, SEC23A, SEC24A, SEC24B, SEC24D, SEC63, SECISBP2L, SEL1L3, SEMA3C, SEMA3D, SEMA4A, SEMA4C, SEMA4D, SEMA7A, SEPHS2, SEPTIN10, SEPTIN5, SEPTIN8, SERINC5, SERPINE1, SERPINE2, SESN2, SETD5, SETD7, SFMBT2, SFT2D2, SGCE, SGCG, SGMS1, SGPL1, SGPP1, SH2B3, SH3BP4, SH3BP5, SH3D19, SH3GL2, SH3PXD2B, SH3RF1, SH3YL1, SHANK1, SHISA2, SHISAL1, SHOX2, SHROOM2, SHROOM3, SHTN1, SIAE, SIAH1, SIK2, SIMC1, SIN3A, SINHCAF, SIPA1L3, SIX1, SIX4, SKI, SKIDA1, SLAIN1, SLC12A2, SLC12A6, SLC15A4, SLC16A1, SLC16A13, SLC16A3, SLC16A6, SLC17A7, SLC19A2, SLC1A4, SLC23A2, SLC24A1, SLC25A15, SLC25A24, SLC25A32, SLC25A37, SLC25A40, SLC25A43, SLC25A46, SLC26A2, SLC35A3, SLC35E1, SLC35E2B, SLC35F2, SLC35F5, SLC36A1, SLC37A3, SLC38A1, SLC39A10, SLC39A14, SLC39A6, SLC41A3, SLC43A1, SLC4A7, SLC4A8, SLC5A5, SLC6A17, SLC6A6, SLC6A9, SLC71A1, SLC71A2, SLC7A1, SLC7A11, SLC7A5, SLC7A8, SLC8A2, SLC9D1, SLCO5A1, SLFN11, SLFN13, SLIT2, SLITRK5, SLMAP, SLX4, SMAD1, SMAD7, SMAD9, SMARCAD1, SMARCC2, SMC1A, SMC4, SMC6, SMCR8, SMG1, SMIM10L2B, SMIM14, SMIM15, SMPD4, SMURF1, SNAI3, SNAP23, SNAPC3, SNED1, SNIP1, SNN, SNRK, SNRNP27, SNX10, SNX16, SNX18, SNX19, SNX3, SNX30, SNX9, SOCS2, SOCS3, SOCS4, SOCS6, SOCS7, SORBS1, SORL1, SOWAHA, SOWAHC, SOX13, SOX2, SOX4, SOX5, SOX6, SP2, SP4, SP9, SPAG1, SPAG9, SPAST, SPATA13, SPATA25, SPEN, SPG11, SPHK1, SPIDR, SPIN1, SPIN4, SPINT2, SPRED1, SPRED2, SPRY1, SPRY2, SPRY4, SPTB, SPTBN1, SPTLC1, SPTSSA, SQLE, SRC, SRCIN1, SREBF2, SRGAP2B, SRGAP2C, SRP9, SRPK1, SRPK2, SRPX, SRRM1, SRSF11, SRXN1, SS18L1, SSH1, ST3GAL1, ST6GAL1, STAM, STAT1, STAU1, STC2, STK24, STK26, STK3, STK35, STK4, STOM, STOX2, STRN3, STT3B, STYK1, SUCLG2, SULF2, SUMF1, SUMO1, SUN1, SUN2, SUSD5, SUSD6, SUZ12, SVIL, SWAP70, SYBU, SYN2, SYNE1, SYNE2, SYNE3, SYNGAP1, SYNJ1, SYNM, SYNPO, SYNPO2, SYT11, SYT2, SYT7, SZT2, TAB3, TACC2, TADA1, TAF1, TAF4, TAF4B, TAF5L, TANC1, TANC2, TAOK3, TAS1R1, TASOR2, TASP1, TBC1D14, TBC1D23, TBC1D2B, TBC1D4, TBC1D8, TBCCD1, TBL1X, TBX3, TCAF1, TCAF2, TCEAL1, TCEAL9, TCERG1, TCF12, TCF20, TCF7L2, TCFL5, TCHP, TEAD1, TEKTIP1, TENM1, TENM2, TENM3, TENT2, TENT4A, TEP1, TESK2, TET1, TET3, TEX2, TFAM, TFCP2L1, TFG, TGFBI, TGFBR1, TGFBR3, TGIF1, TGIF2LX, TGM2, TGOLN2, THAP5, THBS1, THEMIS2, THSD1, THSD4, THTPA, TIAM1, TIGAR, TIMELESS, TJP1, TJP2, TJP3, TLE1, TLN1, TLN2, TLNRD1, TM9SF1, TM9SF2, TMED8, TMEFF1, TMEM102, TMEM106B, TMEM116, TMEM123, TMEM128, TMEM130, TMEM131, TMEM135, TMEM150C, TMEM161B, TMEM164, TMEM165, TMEM170A, TMEM209, TMEM230, TMEM243, TMEM245, TMEM25, TMEM263, TMEM33, TMF1, TMIE, TMOD2, TMOD3, TMPO, TMT1A, TMTC4, TMX1, TMX3, TNFAIP3, TNFRSF10A, TNFRSF10B, TNFRSF1B, TNFRSF21, TNIK, TNKS, TNPO3, TNRC18, TNRC6A, TNRC6B, TNS1, TNS3, TNXB, TOB1, TOB2, TOP1, TOPBP1, TOR1B, TOX, TP53BP2, TP53I11, TP53TG3B, TPBG, TPPP, TRA2B, TRAF3, TRAK1, TRAM2, TRERF1, TRIB3, TRIM23, TRIM25, TRIM32, TRIM35, TRIM45, TRIM46, TRIM5, TRIM56, TRIM59, TRIM68, TRIM9, TRIO, TRIP13, TRMT1L, TRMT61B, TRRAP, TSC22D1, TSC22D2, TSC22D3, TSHR, TSHZ1, TSNAX, TSPAN13, TSPAN18, TSPYL1, TSPYL4, TSSK6, TSTD2, TTC28, TTC31, TTC32, TTC39B, TTC5, TTC7B, TTF2, TTYH2, TTYH3, TUB, TUBB2B, TUBB3, TUBB8, TUBE1, TUBGCP3, TUFT1, TULP4, TUT4, TXNDC5, TXNRD1, TYMS, UBA2, UBASH3B, UBE2D1, UBE2E1, UBE2E2, UBE2O, UBE3B, UBE3C, UBE4B, UBN1, UBP1, UBQLN2, UBR4, UCHL5, UGDH, UHRF1, ULBP2, ULBP3, ULK2, UNC119B, UNC5A, UNC5B, UPK1A, URB1, URB2, USH1G, USP1, USP10, USP18, USP35, USP42, USP43, USP44, USP46, USP53, USP54, USP6NL, UTP14C, UTRN, UXS1, VANGL2, VASH2, VAV2, VCAN, VCL, VDR, VEGFA, VHL, VIPR1, VLDLR, VPS13C, VPS4B, VSIR, VWA5A, VWA8, WASF1, WASF2, WASF3, WASHC4, WBP1, WBP11, WDFY1, WDFY3, WDR11, WDR20, WDR31, WDR37, WDR44, WDR45B, WDR86, WDTC1, WIPI1, WLS, WNT3, WNT5A, WNT8B, WNT9A, WRNIP1, WWC1, WWC2, WWTR1, XIAP, XKR9, XPC, XPR1, YAP1, YEATS2, YEATS4, YES1, YIPF4, YPEL1, YPEL2, YTHDC1, YTHDF3, YWHAG, YWHAQ, YY1, ZBED4, ZBTB12, ZBTB18, ZBTB2, ZBTB21, ZBTB22, ZBTB25, ZBTB3, ZBTB38, ZBTB40, ZBTB43, ZBTB46, ZBTB7B, ZC3H12C, ZC3H4, ZC3HAV1L, ZCCHC14, ZCCHC8, ZDBF2, ZDHHC20, ZFAND4, ZFAND6, ZFAT, ZFP36, ZFP36L1, ZFP36L2, ZFP69B, ZFR, ZFYVE26, ZHX2, ZIC5, ZKSCAN1, ZKSCAN7, ZMIZ1, ZMYND8, ZNF101, ZNF106, ZNF107, ZNF143, ZNF185, ZNF2, ZNF217, ZNF23, ZNF236, ZNF250, ZNF273, ZNF274, ZNF280B, ZNF280C, ZNF281, ZNF292, ZNF302, ZNF319, ZNF326, ZNF333, ZNF367, ZNF382, ZNF395, ZNF407, ZNF425, ZNF445, ZNF45, ZNF462, ZNF471, ZNF503, ZNF516, ZNF519, ZNF529, ZNF532, ZNF543, ZNF551, ZNF594, ZNF595, ZNF596, ZNF608, ZNF646, ZNF664, ZNF680, ZNF687, ZNF697, ZNF70, ZNF718, ZNF736, ZNF746, ZNF786, ZNF8, ZNF827, ZNF830, ZNF862, ZNF92, ZNRF2, ZNRF3, ZSCAN18, ZSCAN20, ZSCAN29, ZSWIM3, ZSWIM4, ZSWIM5, ZSWIM6, ZXDA, ZXDB, ZYG11B
Column: jcav12p5181s1.xlsx-工作表5-Symbol
Caption: Supplementary data  Click here for additional data file

Genes (103): ACTA1, ALCAM, ANAPC4, ANXA2, ARL4A, ASNSD1, ATP5PF, CCDC12, CCND1, CCT4, COP1, COTL1, COX16, COX7B2, CRYGS, DRG1, EFNA5, EIF1, EIF3M, ERCC6L, FABP5, FAF1, FANCI, FAR1, FERRY3, FKBP4, GAL, GMDS, HDDC2, HMGN5, HSPA4, HSPA8, HSPBP1, HUS1B, INTS12, KCNK7, KCNMA1, LDHB, LYPD1, MALSU1, MIIP, MIOS, MKLN1, MYL12B, NAP1L1, NFU1, NOC3L, NUDC, ODC1, ORC5, PCGF5, PFDN4, PFN1, PI3, PLAC8L1, POLE4, PSMA1, RANBP17, RAP1GDS1, RARS1, RIOK2, RNF217, RPF2, RPL14, RPL22L1, RPL24, RPL7, RPS13, RPS23, RPS24, RTRAF, S100A10, SCFD2, SCUBE2, SEC61G, SEM1, SETMAR, SNAPC1, SNRPE, SRI, STX8, SUCLG1, TBC1D7, TEX10, THADA, TIMCC, TMEM81, TP53AIP1, TRMU, TTC1, ULK4, UQCRB, USP12, UTP6, VAV3, VCX3B, VRK1, WDR70, WDR75, YIPF1, ZNF32, ZNF622, ZRSR2
Column: jcav12p5181s1.xlsx-工作表6-103_common_elements_in_ChIP-Seq_and_over_up_sh_down
Caption: Supplementary data  Click here for additional data file

Genes (315): AASDHPPT, ABAT, ACER2, ADAM10, ADRB1, AFAP1L2, AFF1, AFF4, AK7, AKAP11, AKAP12, AKAP6, ALPL, ALS2CL, ANK2, ANKRD17, AP1AR, ARHGAP21, ARHGAP35, ARHGEF17, ARID2, ARID5B, ASAP1, ASAP2, ASPH, ASXL2, ATOSA, ATP6V1A, B3GALNT2, B3GAT1, B3GNT2, BACH2, BBS10, BEND6, BLTP3A, BMAL1, BMP4, BOD1L1, BSN, BTAF1, C14orf132, CACHD1, CBL, CCDC15, CCNG1, CD2AP, CD82, CDC14A, CECR2, CHD6, CHM, CHML, CHRM4, CHST15, CLCN4, CLGN, COL3A1, CRACD, CREB3L2, CRIM1, CTNNA2, CTTNBP2NL, CUX2, CXADR, CYP26B1, DAAM2, DAPK1, DDIT4, DMXL2, DNAJC6, DOCK4, DPYD, DSE, DUSP6, E2F7, EDEM3, EEIG2, ELOVL7, ENPP5, EPAS1, EPG5, EPHB1, ERCC4, ETV1, ETV3, FAM168A, FAM171B, FAT1, FBN1, FBXL17, FGFR2, FNBP1L, FNIP2, FOXO3, FRAS1, FRMD6, FRY, GLRB, GNA13, GOLIM4, GOLM2, GPR19, GPRIN3, GRHL1, GRIP1, GSDME, HBP1, HECA, HEG1, HERC1, HIPK2, HIPK3, HIVEP2, HMGCR, HP1BP3, IFNLR1, IFT70A, IGF2BP3, IGFBP7, IGFBPL1, INAVA, INTS2, INTU, IRS1, ITGA6, ITGB8, ITPR1, JAKMIP1, JARID2, JDP2, JPH1, KALRN, KBTBD6, KIDINS220, KIF5B, KIRREL1, KITLG, KLF9, KLLN, KMT2C, KMT2E, KREMEN1, LAMB1, LIFR, LMTK2, LNX2, LPIN1, LRATD2, LRP12, LRRC40, LRRC8B, LTBP2, LZTS1, MAML3, MAP4K3, MAP7, MAPK4, MARF1, MAT1A, MED13L, MEX3B, MMD, MOCOS, MPP7, MTPN, MTSS1, MYH10, MYLK, MYO18A, MYO1B, MYO5A, MYRIP, NAB1, NBEA, NBPF3, NCOA2, NCOR1, NEK7, NF1, NFATC1, NNT, NOS1AP, OTOL1, OTUD1, PACSIN1, PANX2, PCMTD2, PDCD4, PDGFC, PEAK1, PELI2, PER3, PHACTR2, PHF2, PJA2, PKD2, PKN2, PLEKHA1, PLEKHH2, PLEKHM3, POGLUT3, PPM1L, PPP1R12A, PPP1R16B, PRDM16, PRKAR2B, PRMT6, PTCH1, PTGER4, PTPRG, PTPRU, RAB43, RALGAPA2, RAP2C, RASSF2, RBL2, RCAN3, REV3L, RHOBTB3, RHOU, RNF144A, ROBO1, ROCK1, RORB, RPS6KA2, RREB1, RTL6, S1PR1, SAMD4A, SATB2, SCAF8, SCD, SCIN, SCML1, SDK2, SEC23A, SECISBP2L, SEMA3D, SFMBT2, SGMS1, SGPP1, SHISAL1, SLC1A4, SLC38A1, SLC39A10, SLC43A1, SLC6A17, SLC7A1, SLC7A11, SLIT2, SMAD1, SMIM14, SNX10, SNX16, SNX18, SORBS1, SORL1, SOX4, SOX5, SP4, SPRED1, SPRY1, SREBF2, SYNE2, SYNPO, TANC1, TASOR2, TBC1D4, TET3, TFCP2L1, TGFBR3, TGIF2LX, THSD4, TMEM106B, TMEM150C, TMEM209, TMX3, TNKS, TP53TG3B, TPPP, TRERF1, TRIM32, TSPAN18, TSPYL4, UBQLN2, UNC5A, USP1, UTRN, VANGL2, VASH2, VCL, WASF3, WASHC4, WDFY3, WDR44, WDTC1, WNT5A, WWTR1, YPEL1, ZBTB38, ZC3HAV1L, ZFP36L1, ZFYVE26, ZNF23, ZNF281, ZNF367, ZNF471, ZNF608, ZNF697, ZNF827, ZNF92, ZNRF2, ZSCAN18, ZSWIM6, ZXDA
Column: jcav12p5181s1.xlsx-工作表6-319_common_elements_in_ChIP-Seq_and_over_down_sh_up
Caption: Supplementary data  Click here for additional data file

Paper: PMC8317529 (part 5 of 5)
